Gene lists read by software from the paper's tables and supplementary files (Rummagene). Names were converted to human gene symbols, whatever the organism studied; row order is not kept.

Genes (2292): MEX3D, THOC1, GTF2H2C_2, BFAR, IL6, NCOA5, KANSL1L, MTFP1, TCAIM, MCTP2, GAS2L3, INTS8, TP53BP1, LAMB1, PLEKHG2, LMBR1, SLC41A3, VPS11, DAB2IP, NAPG, RPS11, DIP2A, PIGO, LYPLA2, GLE1, TCP11L1, FZD2, SCAND1, TNRC18, TAB1, RPP25L, RASSF5, ASTN2, PGGHG, QTRT1, PPP6R3, SCAF4, RBM19, TSPYL4, CCDC97, RGP1, SGK1, EEF1A2, EIF3E, CCDC51, URI1, CALCOCO1, RANGAP1, SHOC2, SKA1, KLHL20, ORC6, NT5C3B, ZNF707, DHX34, KIAA1958, PKNOX2, MXD4, PIGF, PRKCI, AMH, ACBD3, NFX1, MUTYH, SLC15A4, SON, SRF, PISD, BCORL1, GALNT16, GDPD5, CSNK1D, SMTN, BRAT1, CCDC12, BAG4, KLF10, SUMO3, LPIN1, UBQLN1, TIMELESS, PKDCC, POR, SHANK3, MTMR12, PSAT1, NBPF8, KCNG1, SYNGR2, PPRC1, RUFY1, TMEM161B, DNAJC6, SAMD4B, LARS1, CHST11, PAQR7, QNG1, YEATS2, MUL1, PSME4, PXDN, GATD1, ZC3H15, RBM39, DUSP18, PMS2, UST, DDOST, STK11, OXA1L, PCYOX1L, FOXJ1, SACK1G, CYB5R3, CTDSP1, WDFY1, USP40, MTG2, SH3BP5, ATRX, EHBP1, CDC42EP1, RNF34, SPG7, SAFB2, RNF214, TNIP2, DNAJC7, GLB1L3, TMEM219, PDE7A, U2AF1, NOL10, MTERF1, SCLY, METTL25B, ZMYND8, TIMM44, GABRD, ARHGEF11, ENTPD6, WDR70, UBXN1, CACNA1C, SV2A, LARP7, LBR, ATP13A1, RMND5A, NFKB2, THOC3, PGAM4, PRRC2C, NUTM2B, SPEN, ETFDH, ARMC9, BACH1, ZFYVE26, ISG20, BCCIP, OIP5, UBE4B, MAPK12, DHX8, ERCC2, BORCS8, DNM2, CALD1, SIRAL2, LDB1, PALM, GDF6, RPL9, N4BP2L2, MFSD2A, FOXK1, SLC10A3, ARHGAP23, ANXA2, MAN1C1, IRF1, HLA-F, HOOK2, BOLA1, MLXIPL, MLXIP, ARMC6, CEMIP2, GUSB, MXRA8, DOCK6, SARS2, MEF2D, ACTN1, RNPS1, PNMA1, NTHL1, RANBP17, PRPF4, SURF2, PRKD3, FKRP, ATL2, NAE1, MT-ATP8, KLHL23, CKMT1A, NHSL2, SHQ1, RPUSD4, CLTCL1, NTMT1, SLC25A22, SYAP1, THNSL1, TGIF2, RGPD5, ANKRD52, KMT2B, UBE2I, HMX1, NCOA2, FN1, CD300C, ARHGAP10, CAT, SCAMP2, MTERF3, NABP1, RWDD3, MRPL30, TBCD, PPME1, SLC39A13, SUN2, CSRP1, GLOD4, PPIG, EPDR1, SESN2, TRAP1, PMM2, ANTXR1, SOCS3, DAZAP1, RABGEF1, ITGA10, ADPGK, TUBGCP4, SLC30A3, RAB3GAP1, MMGT1, AP5S1, POLR2J2, MAPRE3, MSMO1, CAD, SURF6, ECH1, JMJD6, LRP8, SIGMAR1, THYN1, RAB35, ARIH1, G3BP1, IRAK1, CCDC57, PDLIM7, NPIPB3, MARCKSL1, EIF3K, SKP2, KATNBL1, NUDT1, ILF2, TENT5A, ZNF703, ZNF696, GTSE1, NR3C1, FSTL3, ZNF814, PPP1R8, PYM1, NOMO2, RAC2, DHX15, TMEM165, ARHGEF7, RPS13, GPKOW, SPINDOC, LIPT1, ARL13B, C6orf120, MYT1, TOP1, NOP56, CRTC1, P2RY8, DAPK3, RMDN3, ATXN10, PKNOX1, DMKN, USP47, IPPK, EIF2S2, MCPH1, EWSR1, CSTF1, WDR90, USP7, SBNO2, FUT1, NPIPB4, HSF1, ADAT2, CCSAP, STK35, ZNF189, KCNC4, NOM1, MRPL49, GOT1, RABL6, CCDC9B, NR0B1, TXNDC15, EP400, DELE1, USP9X, TP53BP2, PRPF40B, ACOT7, KCTD15, SRSF3, MAPK1IP1L, NECAB3, LZIC, NDUFB8, CSNK2B, TMEM81, RAB10, MFN2, PTPN18, FBXW5, MASP2, NPEPPS, ACBD6, SESTD1, PARP2, ARMCX6, ATP5MGL, SHROOM3, SLC2A1, MAN2C1, DHX16, CLVS2, KLHL29, POLL, PMPCB, NPM1, CYB561, DIS3L2, GGT5, HNRNPA3, NCAN, TUBGCP6, SUFU, TPP1, ZNF710, GRAMD1A, MYO19, FRAT2, SHISA2, TMEM214, CSAG2, CBR4, PI4KB, FBXO41, RPP14, TRAF3IP2, MIOS, NOB1, VAT1, EIF4A1, CAPZA1, LMAN2L, NKTR, DCTN2, MSL2, CHD6, SNRNP200, NTPCR, RGS19, MAN1B1, SETD2, ENDOG, HAUS2, TOP3B, SLC39A6, RAD54L2, CSNK2A1, FOXD1, DUT, NDUFA13, DYNC1H1, NISCH, NAV1, ZCCHC3, RRAGA, ATP5F1D, ARL4C, ERCC3, CLN8, SLC1A3, ZNF776, NPEPL1, ARHGEF40, CHRAC1, IGF2BP1, AFF4, RNF175, DSC2, RSL1D1, CCDC66, NUF2, PSMD8, AARSD1, CBX8, ZNF318, PTPN21, STRN4, POLR1F, TSPO, SDF2L1, ELP5, ZNF195, SKI, UBE4A, RRP1, SEPHS1, UBAP1L, LMBR1L, NEURL2, ERI1, RABIF, MRPS10, SLC7A6OS, SHISAL1, TWIST1, LYRM7, PDLIM3, FAAP100, SERTAD3, BRPF3, MIPOL1, TMEM234, TXNDC9, RUFY3, PACS2, DIXDC1, MFN1, RTEL1, SRSF7, KANSL2, TAF7, PRPSAP1, TRNT1, PLEKHM2, DCAF8, MMP24OS, SLC27A4, INTS10, DUS1L, NFKBIB, CLN6, PLCD1, CCDC34, YWHAH, GTF2E1, NOTCH1, NELFB, PIM2, LHX4, DNAAF3, GPSM2, CKS2, PSMD1, ACP1, KPNB1, MAFA, ATG3, MCAT, CDK5RAP1, ZCCHC8, CDC45, STIMATE-MUSTN1, CSTB, TCOF1, TIMM29, TP53I11, BHLHE22, METTL23, COG8, PAM, PALMD, RBM23, SLC16A1, EBF4, MTG1, WRAP73, SF3B2, TRAPPC4, TFE3, LRPPRC, ZFYVE21, ATIC, FOXRED2, IRS2, MRPL27, CCDC86, SLF2, DDX5, BLZF1, CXCL3, RFPL4A, ATAD3B, TBC1D24, ZNF473, PHACTR2, GEMIN2, LRP1, JRKL, DMTF1, DNAJC10, MT-ATP6, FAM13B, ZNF334, CIT, AUTS2, SIRT2, PTRHD1, SMIM12, SNRPA1, HELLS, F2R, TFAM, PRKAB2, TRIM3, NETO1, WDR44, TFRC, MYSM1, POLR1A, CBX1, MED7, HARS1, SHROOM1, WDR26, MRPS17, GRK2, TARDBP, WDR76, HRH1, RPP40, GORAB, DVL2, LIMD2, ITGA1, INSR, TAB2, MTR, PSMD11, SRRT, PPIH, HIVEP3, FOSL1, TAF4, PDCD10, SESN1, COPS7A, LRRC47, CSNK1A1, TMEM151A, SSNA1, KIRREL2, RBM10, ARID3B, LRP11, ACOT8, CSNK2A3, MTAP, EEIG1, YPEL3, C22orf39, SAP30L, FZD1, RBM22, ZNF23, ZNF436, MRPL38, IRF3, ABCD4, SMAD3, ARRDC2, MDFI, CRY2, ZFYVE1, SLC38A1, TMEM218, TXNL1, FAM20B, INO80E, GCC2, CCNL2, PRPF38B, SRSF2, DOC2B, LRRC57, KIAA1671, MINK1, PCNT, PPP2R5C, DTX3L, MSL3, DAGLB, ARL14EP, DTD2, ZC3HC1, HERC2, TMUB2, AURKB, USF1, HACL2, HES2, LARP4B, APTX, MAGEB2, SIPA1, DDIT3, UBE2B, CFAP20, WDR27, BRD9, LTV1, PCMTD1, ARMC1, CAMSAP1, TRIM39, RABEPK, ARHGEF1, ERVK3-1, TFG, HDHD3, SLC20A1, XPO7, TSPAN14, GLMN, PARP6, FASN, SDHD, ISCA1, ZNF260, MT1E, FHL3, LRFN4, KXD1, ADAM9, NUP54, MUS81, TSEN54, SOX2, PPP5C, LTB4R, EPB41L2, DNAL4, LUC7L2, SGCE, EID2, PRRC2B, DGCR6L, ADAM11, KIF20A, NUTF2, CAPN2, VARS1, UFD1, ATP2C1, LRRC75A, DLL1, PLCG1, RRBP1, PIH1D1, MYDGF, CMSS1, UQCRQ, PRMT7, MTERF4, ABRACL, SUN1, SZT2, KTI12, DDX1, PHF12, TXLNA, SKIC3, SRPK2, PHC1, ANO7, BPGM, ZMYM4, POLR1H, TMEM131, VPS51, TEDC2, ADPRS, POLR2J3, AGPAT2, RELB, YEATS4, TMEM259, CLEC11A, TRIM69, SUPT5H, PSMG2, CC2D1A, GPR75, PHACTR4, MIDN, SIX5, ACOX1, SAV1, MTRFR, OCRL, CORO1A, SMYD2, LUC7L, MRPS30, COPS7B, NME6, CCDC137, SOX12, CCDC150, LURAP1L, SPECC1L, SHCBP1, SAP30BP, DDX3X, PRPF19, HNRNPA1, NPAS2, SULT4A1, PLK4, SMARCB1, BCAR3, EPS15, YTHDC1, AKT1, NFIC, SDR39U1, CHUK, TRAPPC12, ZNF628, SNRPD1, NFATC2IP, SLK, BTN3A1, FUBP3, COL9A3, LSM10, ABL1, CENPL, BCAT2, UAP1, ZSCAN29, ZNF503, HNRNPLL, AKAP8L, MICALL2, TRIM56, DNAJB14, MAP3K6, B4GALNT3, SAFB, SLC35F6, MKKS, GFPT2, GLB1L2, CCS, DUS3L, LGR4, NOMO3, ZNF76, ANGEL2, POLRMT, TOPBP1, SLC30A5, RAB11FIP3, PER3, IARS1, IL13RA1, CACNA1H, DDX31, CRTC3, BBS10, CCDC92, MORC3, ZNF511, GNB5, LMAN2, HEXA, UBA1, KAT5, FAM32A, STX16, SLC35A2, UCK2, NRXN2, NSD3, SH3BP1, SPTBN2, SORCS2, EIF3I, RP9, PHYH, ARMH4, EIF2B3, PTBP1, QRICH1, NEK9, DCAF5, STAT6, NKAPD1, DNTTIP1, SKIC8, FRMD6, TKT, LACTB, ISG20L2, ODF2, IFIH1, GTF2H2, ENTREP3, TMED9, CPSF2, ABCF2, FSAF1, WSCD2, CS, MAP1B, GCLC, TGS1, UQCC5, TCF25, CDC123, LYAR, MAPDA, PDXP, SNRNP27, EIF4EBP1, ZZZ3, RPL23, RAPH1, PCNX3, SNX12, DENR, TTC17, ADK, KCTD2, SH2B1, MAN1A2, DDX47, CNIH2, PDIA3, DNAJB2, LOC102724159, KALRN, STXBP3, LSM14A, HNRNPDL, INPP5E, RBM24, IWS1, KLF13, GNA11, CHST15, PPIF, TMEM183A, RNF123, NUDT4, RGS10, NBPF1, PELI2, TFCP2L1, PHF1, TENM1, ZNF197, ZNF211, TMEM138, SSBP2, GOPC, JTB, SLC38A7, SORD, FBXO46, TMEM44, MRPL34, C2CD4C, SFR1, POLDIP3, ESS2, DUSP2, BAG3, TRIM47, SMAP2, ZNF581, VASH2, ZNF496, TLE2, TTLL3, ZNF280D, F3, TRRAP, EIF5B, AEBP2, NSFL1C, HACD2, MTDH, VPS26C, NPIPB5, CORO6, FH, DVL1, POLR2D, DESI2, TSR3, ZSCAN9, SDHA, CRTC2, TAOK2, CALML4, SSBP3, CWC27, SPATA33, CDKN1B, TBC1D9B, PSMD3, HNRNPAB, MYO9A, FUS, ZBTB45, EP300, ATP13A3, SLC19A1, ALG2, VDR, TSC2, TCTA, SERBP1, RBM6, RO60, EDN1, EFNB2, RIC8A, GATAD2B, CHTF18, KIF23, NCAPD2, ZNF587, BIRC6, FIGNL1, RAB18, LRRC3, GPATCH2L, ALDH7A1, TRAFD1, OFD1, NFAT5, ZSCAN25, DDRGK1, MMP17, PPP6R1, HAT1, HMGXB4, HTRA2, UIMC1, HNRNPL, UBAP2L, MXI1, MED27, UBE2R2, PRMT3, ZNF451, DCBLD2, TRMU, CYTH2, NUP85, RFNG, ZNF586, BICC1, EIF2AK1, BLM, SMUG1, SMG5, CBS, SATB1, UNC50, FKBP1A, PKP3, LSS, MTA2, KLHL7, PHLDB1, SMARCA5, PMP22, NLN, MAU2, CDK5, CCDC167, CCDC59, ZNF521, GGA1, FBXL16, ARHGAP24, ZNF655, COX7A2L, NET1, TRIP4, KLHDC3, RTF1, SECISBP2L, SLC25A12, SEH1L, SLC7A5, SMAD5, PEG10, PRRC1, ACER3, NIF3L1, SETD5, ACAP2, RNF213, DNAJA1, ACVR2B, TOMM22, MSH5, SRRM3, RABL2B, KNTC1, ORAI1, KPTN, EFNA3, CHRNB2, TPCN2, XRCC5, ZSWIM6, SNRNP35, HIVEP2, KAT7, WIPI2, VAPB, FDPS, DGAT2, BRF1, TAF10, GTF3C1, MINDY1, JUP, ANKRD40, PARP3, RPRD2, CLASRP, STAMBPL1, QRSL1, DNAJB11, LIMK2, COL27A1, YJU2B, MT-ND2, TSPAN32, TDG, CTPS1, COA1, TPR, ATP10A, RIOK2, CERCAM, TJAP1, SCAMP4, MINPP1, EPC1, DCBLD1, BAZ2A, DDX60L, NUCLEOLIN, THAP4, NR2F2, ZNF281, CDC34, EFR3A, ATP2A3, TONSL, LIN7A, STARD9, TMEM230, P3H3, PPIE, COL18A1, PXN, HSP90B1, SIN3B, SP2, PEF1, CABLES1, MOV10, ATG4B, ZNF638, HNRNPU, EHD3, FAM20C, PLAGL1, DECR2, THEM4, REEP2, RRP9, ATAT1, POLR3E, MLLT10, SLCO4A1, ING5, NOL9, TACC1, RALGAPB, NACC1, CCDC77, MAT2B, NT5DC2, SLC66A1, CRK, KCNK2, HNRNPA2B1, AMBRA1, UNC45A, BICRA, SMARCC1, SNF8, SNX1, EIF1, TTLL4, MYO1C, SLC27A1, KIFC1, PIEZO1, EXOC7, PCBP2, ZNF865, ZNF302, OSBPL2, AMZ1, MRPS12, ZSCAN21, UBE2D3, NDUFA11, PPEF1, CEP295, RPLP0, RAE1, HSD17B4, PRAME, FAF2, RPS5, DDN, HNRNPH3, EZH2, EIF2B4, C14orf119, LINS1, AHCTF1, ZNHIT3, ALG11, NSRP1, PHF21A, POLM, ARFGAP1, RABGGTB, NAT9, PSMC2, TRMO, MID1IP1, MTNAP1, POFUT1, RBM25, RAF1, PDLIM1, ENKD1, SDF4, SLC25A13, ATP6V0A1, MT-CO3, RPL36A, ZNF75A, NCKAP5L, MCM6, DRG2, TUBB2A, SLC9A2, DOHH, SMOX, ALAD, ULK1, TMEM63A, TRABD, NOTCH3, PPP1R12C, TTC33, FZR1, GLS, GRINA, ADCK2, KCTD21, ANKRD28, UBAC1, AMZ2, CREB3L1, ARCN1, MED12, ATP5MJ, IQCB1, RXRB, NOP58, VPS28, RETREG3, MLLT6, MCRIP1, CHST12, FCHSD2, ZNF687, WDR24, MLKL, CORO1B, ENSA, SCIN, SQLE, PALS1, FASTKD2, WDR46, TMEM151B, LAMC3, LSM5, OSTC, AGTRAP, G6PC3, SLC4A1AP, SMYD5, TPM3, ERC1, RWDD2B, LRRFIP2, TSPAN5, RC3H2, ACAD8, CENPA, ZNF668, ZDHHC13, ZXDC, MPZL1, SLAIN2, MAGEA3, SMARCAL1, SNRPD2, TYSND1, ATXN7L3, VPS25, BET1, MACF1, PAK4, ANGPTL2, TEDC1, COG1, DNHD1, TTYH2, RPL21, PIEZO2, FBF1, CAMTA2, ASNSD1, NNMT, A4GALT, TBC1D10B, PATL1, SIRT3, CDK10, ANKRA2, GNPNAT1, RNF139, RPL11, HDHD5, BBS1, DNAJB12, TBC1D13, SLC26A6, LYSMD4, ENGASE, GADD45B, NHERF2, IRF2BP2, SDC3, ZNF133, SELENBP1, ACO2, PRRX1, PROSER2, DAB2, PHF23, DDX19A, TDP1, VPS72, FASTK, METTL14, MRPL24, RRN3, FIBP, RILPL1, PPIA, CHMP4B, CACNA2D4, GEN1, ANAPC5, ZNF580, RNASEH2B, OPA3, TIMM21, CCNG2, MMACHC, EEFSEC, MPHOSPH10, CARS2, OTUD5, SLX9, LETMD1, GAB1, EIF6, PRKD2, IGSF9, FBXO7, AACS, ERCC4, RNF216, C1GALT1, SLC25A29, RFXANK, NPHP4, PRPF31, ZWINT, C2orf72, SLC8A2, POLE, AGAP3, MTA1, SNX5, TMEM109, UBP1, XKR8, HIPK1, TRIAP1, ZFP36, PRMT1, SCN1B, GGH, SRP68, ILKAP, COL7A1, EML3, PCGF2, FTL, KPNA1, CNPPD1, GAK, ADIPOR1, HIP1R, SLC16A3, DAXX, DMXL2, GSKIP, MVD, STX6, METTL22, SERTAD2, SLC41A2, PLRG1, KMT2A, SRSF4, UCKL1, DDX42, FKBP7, LYN, COQ10A, GAS6, NKAIN1, SMNDC1, ACTL6A, C17orf67, PPHLN1, SUPT4H1, TCIRG1, EEF1D, IVD, C8orf33, MTPN, ABTB1, C7orf25, OSMR, ZNF24, TOR1B, SF1, ROBO3, LIX1, KLHDC8B, TNPO3, GOLGA1, CDC37L1, EMILIN2, GMNN, NRBP1, MAML1, HDAC7, RAB24, ITGB5, KCNC3, EXOC3, NIT1, NBEAL2, SNAP47, RASSF1, DPP3, INIP, SUPT16H, MAPK8, UBB, ANKH, ARRDC3, MRPL52, MEIS2, GFM2, CASP2, ANP32A, ANXA6, NEIL2, SHKBP1, DDX17, CDC42SE2, SNED1, VRK1, TYW2, FURIN, PCSK6, EIF4G1, MRPS26, NDN, RHOT2, TMEM87A, RFWD3, ERCC1, HABP4, GAREM2, WDR33, VPS52, RAB5IF, UFM1, KRR1, POP7, RBM14, ZKSCAN5, TTC38, RPLP2, NDUFS7, LRIF1, MBNL2, GTF2E2, GOLGA8B, CASP4, MRPS16, TCP1, MICAL3, PXDC1, GOLIM4, FEM1B, MRPL18, PSMG1, ATP6V1E1, EVA1B, PRCC, PABPC4, GPR176, ITPKB, AP2A1, LENG8, EYA3, ARHGAP11A, EIF4A2, IQCJ-SCHIP1, ADO, TMEM18, MRPL39, THBS3, ADORA2A, ME2, FYRD1, KCNJ4, PDZD8, UBL4A, AGAP2, TLK2, BCAT1, LIN7C, EXOC1, MAP2K5, OGDH, PPP2R5D, CYP26B1, SART1, SEC24C, ECD, BCAP31, TTC31, DDX11, EXOSC2, MICALL1, MRGBP, M6PR, DGKH, NDUFA2, LAGE3, SFXN4, PACS1, NDUFS5, NEXN, CLTB, TMEM164, OGG1, SCAF11, MPV17L2, RIPOR3, MACROH2A1, THRA, TXLNG, CC2D1B, EDF1, ACSS1, TMEM177, SP100, NOC4L, ZNF239, ALG8, CHKB, COL6A3, BTBD2, GOLPH3, MAPK14, LASP1, PLD3, AAMP, HUWE1, GTF3C3, DTX1, TSPAN4, MCM10, AP3D1, NDUFB3, DENND4B, ZNF460, KNOP1, ARHGAP31, CHD1, GOLGA6L4, TBL1X, ETS2, FANCG, HSPA13, SNUPN, ESPL1, TMEM39B, ATP5MC2, ZDHHC5, AFMID, PPIB, EDNRA, PAF1, EDC3, GPR68, DNAAF5, ATXN7L2, PQBP1, PSMC5, PDF, ASPH, CEP290, METTL3, MANEAL, MCFD2, USP20, MARK1, NRDE2, PSRC1, TAF8, PDCD5, NOSIP, PDCL3, KDM6A, C1orf159, RPS4X, CCDC82, TARBP2, CPSF4, DAPK1, TSTD2, RHOBTB3, TJP2, OBSCN, RPS27, TMUB1, EPB41, MKNK1, ANXA5, ACAN, NELFCD, C18orf21, CCDC106, NONO, NFASC, FBXO21, UBR4, GLO1, GOT2, PRPF8, SGSM2, GINS1, CPSF7, STK40, VIPAS39, DNTTIP2, DGKA, LHFPL5, UBIAD1, PSMB10, ZC3H7B, KCNN1, PTS, RBM27, HDAC5, SRD5A1, LRRC4B, NOVA2, PRPF18, UAP1L1, PRDX4, ZGRF1, CASP6, PRKAG1, FAM53C, SLC35B4, SPHK2, KCNA4, ADAMTS7, FHOD1, GRIPAP1, DLGAP4, ARHGAP29, TRPM7, ZNF446, GOSR2, PTGR3, MECP2, MAP2K7, ZBTB7A, RICTOR, SLC25A44, FSD1, BRINP3, XPO5, ST8SIA2, RPSA, NKIRAS1, RXRA, SCNM1, MTF2, GLUL, FAM219B, DDX56, RAB29, C8orf82, ID4, ANXA7, ACAA2, SFSWAP, LDLRAP1, CTDSPL2, PRDX1, USP24, ZBTB48, AKR7L, AAR2, ELAC2, FCHSD1, PCSK7, PKN3, USP33, CALCOCO2, WDR62, CLEC16A, EPHA4, SRM, PNISR, REEP1, ENOSF1, RNASEH2C, SNX9, FAM168A, ZBTB2, BOC, VPS39, MAST2, FAM91A1, NSUN5, CEP55, WDR18, IL10RA, CEPT1, UBE2G2, XBP1, AGFG1, S1PR3, MARK2, CACUL1, PPP6R2, CDK12, AXIN1, SRSF8, TRAPPC13, CKS1B, TUBB3, STK33, GJA1, GPER1, GBF1, ZNF7, DCC, ELMO2, MYLIP, RAB8A, IVNS1ABP, TMEM120B, RMND1, ERGIC3, RAB9A, VPS37B, DDX55, KMT2D, ARHGAP8, SPATA31H1, TTK, FBH1, TEAD3, TERF2, MON2, TCEAL8, IBTK, AURKAIP1, EXOSC1, ASB8, RBFOX2, PLCE1, CNOT9, SPIN1, TMEM161A, ZNF3, FOXP4, CA2, SEMA6C, SLC35B1, ZNF426, OSGIN2, UTP15, NAXE, YBX3, APBA3, SEC16A, PNMA6A, ZNF462, GK5, RANBP10, LRRC8A, ACP2, SLC38A9, FGFR1, MIMS2, IDH3G, ID3, LTB4R2, PIGW, PGD, ANAPC7, CBX4, SYNE2, NAAA, JUND, TMEM184B, MCTS1, ATOH8, RRP1B, WDR6, DDX23, CFAP410, PTPN9, RBM28, UTP14C, MED23, NFXL1, GSPT2, ZFYVE16, ASH1L, ZNF37A, PIP4K2A, PRKRA, THAP6, RANBP1, HGF, DMBX1, LMF2, HNRNPC, CDC25A, ARHGAP19, CEP83, RSRC1, MRTFB, SRRM2, CREBL2, AHNAK, COG4, CCNG1, FANCI, B3GALNT1, TRIP12, COA7, CANT1, FBXO28, LONP1, ACAD9, WNK1, MIS12, FBXO44, U2SURP, USP32, CHAF1A, PNP, ZNF507, XRN1, RAB15, HGS, GIT2, SCFD1, JOSD1, TIGAR, BEND7, MRPL32, YJU2, CDC73, ADNP, BRD2, TIPE1, DPH2, RYK, PABPC1, SCARB1, CNOT12, TRIM4, VAC14, ACSS2, AP1G2, TBCB, CEP250, LY6K, BTBD10, SF3A2, ZNF266, TRMT10C, PSMD9, SLC38A10, SLC44A2, GTF2H2C, GGA2, AAK1, PPP1CC, AKIRIN1, PXMP2, C1orf174, THUMPD1, HHEX, HSPA12A, TBC1D2B, CATSPER2, EXOSC6, EIF3J, HJURP, MAST4, LAS1L, PABPC1L, ZGPAT, OXLD1, ZNF780B, SGO2, ARHGAP17, CYYR1, RIOX1, ARNT, COQ7, IFIT5, ZMIZ2, TXNDC11, HAUS7, RTL8B, NASP, ATP6V1B2, BAMBI, MBD4, KDM4B, ERCC5, RAP2A, PSMD6, MAP3K10, TAF1, SNAPC5, ABCC2, MORC2, NAMPT, MAGEA11, PLXND1, COG2, CARM1, SLFNL1, NKX3-1, MAPKAP1, GTF2H1, EIF3C, PLEKHG4, SCN8A, KCTD6, PTGES2, HAUS5, ZFP92, ZNF154, VTI1A, COMTD1, HNRNPH1, CYBRD1, AKIRIN2, C5orf34, ABCG4, MYRF, ASCC1, CCDC78, MFAP1, PFKL, ICE2, MTX2, NADK2, THAP1, RRP7A, EPS15L1, HADH, IL11, ARIH2, TMPO, FAN1, HNRNPH2, ZNF740, CD151, CEBPZ, ZPR1, OTX1, ZMPSTE24, KLF9, FLNB, SOX9, ZNF428, PLCG2, SUMF2, LOXL1, BAK1, MED20, MDM4, TAB3, ADD2, RELT, MLH3, RBM3, ZBED5, HSPB7, MTRR, WNT10B, SUSD5, BANF1, SMYD4, RPL3, RDH10, BRIP1, TAF11, SRRM1, C1orf216, WASHC1, RPS9, KLC4, NDUFV1, FAM174C, ARID1A, KIZ, TUBGCP2, RERE, AP2M1, GOLGA7B, TCEAL7, SPAG7, PRMT5, COL16A1, SERPINE1, SUCO, SF3B6, WDR82, EXOSC4, ATF4, CYFIP1, INPP5K, THOC2, PCNX1, ITGB1BP1, ISCA2, DCPS, SHPRH, FOXRED1, RPS6KB2, PRR22, ABI1, FAR1, KLF4, COQ10B, ATP2B1, NEK2, CHN1, ZNF207, C20orf204, MED24, LEMD3, USP42, PLEKHG4B, TPRA1, GNB1, GON4L, WDR75, RPL7L1, CPSF1, ARHGAP1, EIF3G, KIF1B, AREL1, GNB3, CMTR2, GLCE, UBXN8, TSC22D3, RPL5, SETMAR, TBC1D20, GNA13, NFYB, NAA10, ATP11A, BET1L, PRR5, MPP3, CYB5R1, NOA1, SEC23IP, ACOX3, CUEDC2, PTPN23, RAP2B, RPS2, RAC1, PMVK, LIG1, ITGA3, MOB3C, EME2, POLD1, INO80C, PHRF1, ACTR6, RPL10, EPM2AIP1, ACAT1, FLII, CSF1, GSE1, HAND2, REEP4, CIAO1, ARFRP1, GTPBP6, IKBKB, DNAJC11, LONRF1, MTSS2, SULT1A1, TPGS1, RMI2, PIGM, SLMAP, DNAJC9, NPIPA1, ABRAXAS1, MRPS34, NAPRT, SF3B1, MCM4, NAP1L3, SDR16C5, LRRC40, SEPHS2, SREK1, PDCL, ID1, ATP1B1, DENND2B, POMGNT2, GCN1, CLCN2, RPL31, ITGB1, ETV1, ZNF219, DTX3, RTL6, CHRNA7, FADS1, PGAM5, EIF3F, RPP38, DHDDS, ZBED4, ZNF512, L3MBTL1, MBNL1, DHX9, RGS14, ATG16L2, NBPF20, MMADHC, CDK5RAP3, ANPEP, GGA3, ZNF26, COG3, MAPKBP1, KLC1, HIRA, GATAD2A, PKMYT1, STOM, TRAPPC8, MTIF2, GRB10, PLEKHA2, STX1A, SBF2, VMA12, NHSL3, DCP1A, ANKZF1, HIF1AN, DEPDC1, SGSH, CDKAL1, CDCA7L, E2F3, HMGN2, ZC3H3, PLPP2, RPL28, R3HDM4, SMARCAD1, PPIL2, NOPCHAP1, NDUFS3, TNFAIP8, RFC5, TRIM28, MTMR11, CBX6, TXN2, GREM1, ATP9B, MCM3, PCDH18, POC5, SF3B4, LYSMD1, MSL3B, STRADA, B9D1, DIRAS1, EFNA2, CCDC71L, CSNK1G2, DLGAP5, AP4B1, WDR5, TRIT1, DNM1, NACA, SPAG9, MAN2B1, CYP2R1, GPI, ARFIP1, UBE2E1, DOT1L, CDK13, ARPC2, CYB5A, C1QL4, NSUN2, ZBTB14, HMGN4, ANKLE2, GARS1, SECISBP2, GLTP, KNDC1, HDLBP, CNOT11, SEC14L1, GTF3C5, MDH2, UBA5, SDAD1, IFI44, WTAP, LRP4, ABHD17A, NOS2, SLC5A6, INTS3, ZFAND2B, GTF2I, TOR3A, LTA4H, SIRAL1, MED13L, DUSP1, MKS1, NBPF9, CHEK1, CSTF3, RGS2, TRIO, BTBD7, CD33, CHRFAM7A, CEP85, MRPS9, LRCH4, MBOAT2, RPA2, TTC21B, NUDT4B, RELA, GPHRB, SNRNP40, UBE3C, TOMM40, SNAP29, PHTF1, SYMPK, TMEM233, NDUFS8, RNF138, FASTKD4
Column: 41467_2024_48214_MOESM5_ESM.xlsx-Annotation-Unnamed_1

Genes (1377): GCC2, PPP1R8, HIPK1, STX16, FAF2, CKS1B, MRPS34, UCKL1, TMUB1, TRAPPC4, ARL13B, TRAPPC8, ABI1, PNISR, SETD2, DUSP18, QSER1, DDX55, SDHD, ECD, RRAGA, MKNK1, GTF3C5, SHQ1, GJA1, NNMT, RRP1, CMSS1, PRRX1, FTL, MTA2, KIF20A, WASHC1, DDRGK1, RNF34, BBS10, SLC25A12, CSNK1A1, PCNT, CDC34, SLC10A3, EPS15, ERCC1, SHISA2, DUSP1, USP40, NSUN5, WDR76, TOPBP1, FBXO46, CASP6, USP47, MLKL, SIRT3, TMEM214, SMYD5, THNSL1, COPS7B, GOLGA8B, SNX9, RAB3GAP1, MSL2, ZNF211, DNAAF5, FAM32A, TMED9, KCTD6, GTF2H1, PLEKHG2, URI1, CYB5R3, INPP5E, ZNF687, OXLD1, OSBPL2, SEPHS1, YTHDC1, SLF2, VASH2, SESTD1, TSC22D3, OSMR, WDR44, RBM28, PDCL3, C8orf33, KIAA1143, WDR82, HDAC10, MUS81, UBXN8, BAK1, NAAA, ADPRS, POLDIP3, NR3C1, SEMA6C, RAF1, CBX6, EPDR1, ILKAP, CBX8, ISCA1, SYAP1, UHRF1, CIAO1, KTI12, NHSL3, DNAJB12, GPKOW, MAT2B, UBR3, FBXO7, TRAF3IP2, GAREM2, MT-ATP8, TIMELESS, ZNF776, MRPL18, CTDSP1, TSPYL4, MTR, TAF1, PTPN21, KATNBL1, HNRNPH2, MRGBP, CTDSPL2, THAP1, TRAPPC13, MPV17L2, HIRA, GNA13, CDK10, THRA, PLAUR, SEC16A, M6PR, SPATA33, EXOSC1, UBAC1, ATP6V1B2, GSPT2, RXRB, MIS12, PHF23, ZNF462, RABIF, EIF2S2, PER3, RIPOR3, PLK4, MAST2, RAD54L, CNOT9, ZSCAN29, IFIH1, PKNOX1, GLO1, NOC4L, SDF2L1, FBXO28, CASP3, ZMYND8, LIN7C, MINPP1, KMT2D, TMEM120B, ZNF239, EIF3J, BFAR, ZNF503, RELB, IL11, LEMD3, MTRFR, WDR33, HMGN4, SLC2A1, GCN1, STK35, BACH1, KLHL7, PSMG1, ARFIP1, PARP3, TMEM183A, TDP1, KXD1, PRPF38B, SSNA1, CASC3, NFATC2IP, CYB561, TMEM184B, HRH1, SUPT4H1, SCAMP2, C6orf120, MAN1C1, CDC123, CIT, JUP, TXNDC11, DPH2, RAB11FIP3, SRP68, PIGM, MLLT10, RIOX1, SNRNP27, PMPCB, OPA3, CSNK2A1, PHACTR4, MORC2, DHDDS, SFXN4, MEF2D, SFR1, ADK, CA2, TOR1AIP2, TOR1B, RPL7L1, CDC45, NADK2, HSPA13, RTL6, TMEM218, ADO, SMARCB1, PTGR3, FBXO44, SETMAR, GINS1, OGT, ARHGAP17, NHERF2, AKIRIN2, PTRHD1, ZPR1, RRP9, OGDH, UTP14A, ACAP3, SPAG7, UFM1, AP4B1, ISG20L2, ARHGAP10, RANBP10, ANGEL2, UBE4B, SMAP2, PATL1, AAK1, MCPH1, MTERF4, MT-CO3, PAF1, QNG1, CEP250, CHST12, KLHDC3, RAB24, COG8, PTBP1, TUBB2A, PRKD2, ZNF446, WDR75, C17orf67, GOLGA1, INIP, MTIF2, SPIN1, CNOT11, SHISAL1, DOT1L, CMTR2, ID4, DOHH, GIT2, RERE, NIF3L1, AEBP2, F2R, RMND5A, RWDD3, SCARB1, DNAJC6, NDUFS7, ABCD4, MECP2, SFSWAP, GLE1, TMEM87A, EMILIN2, PMVK, NOB1, KRR1, ANKRA2, SLCO4A1, ZNF334, MKKS, UBB, JUND, PRPF31, TXLNG, PIGW, CCDC59, DEPDC1, PCNX1, NBPF1, HGF, ZNF318, ANXA7, HCFC1, LURAP1L, CALCOCO1, ZNF511, TRIM47, C5orf34, DVL2, PIGO, CCNG1, EYA3, RXRA, CYYR1, GFM2, USP32, MIDN, FOXK1, MRPL27, CAMTA2, GLCE, CSNK1G2, RMI2, MRPL49, TFE3, BAG4, ARFIP2, ZBTB7A, STAMBPL1, CSNK1D, SLC35B4, TMEM39B, ASCC1, LTV1, CACUL1, SEC14L1, DAB2, ZSWIM6, THBS3, ZNF436, F3, CNPPD1, IQCJ-SCHIP1, SRD5A1, CCDC137, VPS25, DCPS, STX6, PRCC, KIFC1, GATAD2B, NUDT4B, RGP1, ENTREP3, IVNS1ABP, DDX56, ZNF23, GPR68, NIT1, LRFN4, PIM2, DHX16, CDC42SE2, FASTK, HNRNPLL, GLTP, METTL14, CCDC12, EDN1, EEFSEC, TNPO3, DENND4B, FAM13B, SSBP3, KDM4B, SLK, FKRP, ZNF707, ZNF586, CRTC1, FAM174C, UBA5, PLEKHA2, EDC3, SLC4A1AP, SAV1, COQ10A, ME2, NEURL2, FIGNL1, ATP5MGL, KLHL17, NFYB, SOX12, IBTK, ZSCAN9, TMEM164, MRPL32, LRP11, MAP1B, RPP40, EZH2, ZC3HC1, RBM22, SLC35F6, PALMD, PCDH18, LRRC47, MFAP1, COG1, GORAB, IRS2, NFKBIE, PSMD3, CHST11, SUSD5, BAMBI, PLCD1, HIF1AN, RALGAPB, VPS26C, SPEN, PUS3, TAF11, BRAT1, WDR5, DTD2, MAST4, SNAP47, ZNF710, TCTA, KAT5, GSKIP, POR, KLF4, SLC39A6, LSM10, POP7, FZD2, RAB8A, PSMG2, RAB9A, TSEN54, TOMM22, GTF2E2, YJU2, RBM10, RAPH1, MKS1, ABTB1, SLC27A4, BBS1, EIF2AK1, TOR3A, LRCH3, SLAIN2, TXLNA, CPSF1, GLS, ZNF75A, MDH2, ARL14EP, NR4A1, MRPL30, FAM53C, YJU2B, LAGE3, C18orf21, MLH3, ORAI1, SLC38A9, METTL3, NPEPPS, SUPT16H, SRXN1, ZNF24, CSNK2A3, UNC50, INTS8, SLC25A13, BCCIP, DESI2, POFUT1, TDG, AGPAT2, ILF2, ZC3H3, NACC1, AKIRIN1, TAF8, MIOS, CENPA, GPSM2, SRSF8, SHROOM3, RSL1D1, TENT5A, MED23, SHOC2, PISD, GRIPAP1, LRRC8A, ZNF281, EXOSC6, CDC73, DAPK3, FEM1B, R3HDM4, EXOSC4, WDR24, CCDC34, TLK2, SUFU, NOPCHAP1, PLEKHM2, NOM1, TTC31, SPINDOC, SMARCA5, YEATS4, MDFI, BIRC6, RNF138, FRMD6, SCNM1, SSBP2, GOLPH3, PKDCC, TMEM230, GGA2, ANGPTL2, KMT2A, SCAND1, DTX1, MELTF, ZNF814, COQ10B, C22orf39, ACIN1, RAP2A, TFAM, ZNF229, S1PR3, TRIAP1, MAP3K10, RTL8B, TMPO, FKBP7, MRPS16, SDC3, FBXO21, TRNT1, CAPZA1, TCAIM, MLXIP, SURF6, TSR3, SLC29A1, GBF1, EIF6, MSL3B, ATP5MC2, MMGT1, ENKD1, RIOX2, ZMPSTE24, PDF, ARIH1, BAZ2A, TSPO, HDAC5, BOC, CCDC66, ACP1, UIMC1, ALG2, EDF1, METTL25B, PRKAB2, CDC37L1, SLC66A1, BICC1, MT1E, PSRC1, LIPT1, METTL23, YWHAH, JTB, KIF1B, KLHL23, WTAP, ABCF2, TRMT10C, ZZZ3, RUBCN, MIMS2, SLC38A7, TNIP2, SLC16A1, MTFP1, DIRAS1, MED20, TCEAL7, AMBRA1, TEAD3, INTS1, ZDHHC5, GDF6, NKAIN1, LDB1, GMNN, DPP3, OGG1, TRIM69, ARMC1, DDX23, POLRMT, NOL10, SMARCAL1, GOPC, SMAD5, PPP2R5C, MFN1, HNRNPAB, OCRL, SLC35A2, BRINP3, VAT1, MUL1, ZBED4, ATP1B1, PRMT5, TMUB2, SOCS3, DDX3X, PGAM5, NOTCH3, CDC25A, PAQR7, SUCO, SERPINE1, CREBL2, ZKSCAN5, SIX5, COQ7, PANX2, BTBD10, FOXRED2, CCDC51, ZBTB2, PAQR4, DNAJA1, FAAP100, EIF4EBP1, COPS7A, UTP15, ATOH8, SATB1, POC5, NEIL2, CFAP410, HMGXB4, RIOK2, KLHL20, MEIS2, CLEC16A, TERF2, RAB29, SNRPD1, ERCC5, ABL1, ZNF473, HIP1R, PTPN9, PKNOX2, UBE2B, MRPS12, REEP4, SLC5A6, WSCD2, CABLES1, PTS, ATL2, RSRC1, MRPS26, ZNF521, ZNF302, ZC3HAV1, CREB3L1, PPID, JMJD6, SAP30L, LGR4, CCDC97, CC2D1B, TOP1, XBP1, PRPF18, CRK, CDT1, SDAD1, NKAPD1, RPP25L, NAP1L3, BTBD7, G6PC3, LRRC57, DCP1A, RHOBTB3, GTF3C3, SH3KBP1, PAK4, CSF1, BAG3, UBE2E1, SMIM12, RNF175, ZNF496, DNM2, TCIRG1, ODF2, TGIF2, ID1, ZFAND2B, MTAP, ZNF865, XKR8, IL6, MSMO1, ARRDC3, USP42, MRPS17, MTDH, KRT18, ID3, DNAL4, TMEM138, OTX1, DELE1, NT5C3B, FAM168A, CAT, USP9X, STXBP3, ESS2, SF3B6, BTBD2, EEIG1, SH3BP1, GOSR2, KANSL1L, ETS2, BET1L, CRTC2, JRKL, MID1IP1, ZNF628, UBR4, NRBP1, FSTL3, RABEPK, NDUFS8, CDK6, MMACHC, TARBP2, FZD1, TRMO, TRIP12, MRPS9, ARHGAP19, MTRR, TRIM44, NLN, AHNAK, CLASRP, PLCE1, JOSD1, TMEM177, ARMC9, ACOX1, SLC38A10, C1GALT1, RNF216, ZNF428, MAPRE3, ANKH, MAP3K6, TPCN2, TIMM21, RGS10, LYAR, PIH1D1, CLSPN, ABRAXAS1, POLR2D, CDK5, MAFA, HMX1, VAPB, ZFP36, ZNF7, DDX31, ACTR6, CHKB, ISCA2, KCTD2, RBM19, KLF13, LMBR1L, ARHGAP24, CPLANE1, CHEK1, SHROOM1, PCMTD1, NET1, TNFAIP8, CHAF1A, RRP7A, CHRAC1, INO80E, MTERF1, CEMIP2, NUP54, SKI, AFF4, KLF10, SEH1L, CEBPZ, CACNA1H, SMARCAD1, SIN3B, SART1, OTUD5, VAC14, SV2A, DNAJC9, NELFB, GATD1, ASH1L, SRPK2, PPP1CC, ULK1, MAML1, HAUS2, LMAN2L, EHBP1, EXOC1, GAS2L3, USP24, MMP17, WIPI2, TRIT1, UBL4A, CYP2R1, NCOA5, SLC25A22, LYPLA2, AAR2, ZNF26, NTMT1, SIRAL2, MED27, DUS3L, MBD4, ELP5, COA7, TRIM4, RTF1, MICALL1, NKIRAS1, SRM, CENPU, OSGIN2, LYN, TBC1D13, SH2B1, ARMH4, UBE4A, FASTKD2, DVL1, PRKCI, FBXO45, DAPK1, CARM1, RWDD2B, CEP55, MFSD2A, ASB8, AFMID, CCDC71L, SYNGR2, CHST15, SH3BP5, TCEAL8, CHD6, FBH1, NOMO2, DUSP2, ACOX3, LRIF1, EVA1B, USP7, RNF139, NFX1, SKA1, AMZ2, ARMC6, DERA, ZSCAN25, MTG2, TAB2, GTF2H2C, GOT1, EFNA2, ENSA, FHOD1, YPEL3, REEP2, PRRC1, SLMAP, RPL28, THUMPD1, POLR1H, KANSL2, C8orf82, TTK, DTX3, PRR5, CCDC77, EPC1, MEX3D, LRRC40, ZMIZ2, HSPB7, ZNF668, PRKD3, CKS2, SGSM2, CDK5RAP1, WDR18, KLHDC8B, SGO2, SOD2, COX7A2L, RAP2B, ZCCHC8, RPUSD4, BEND7, UBIAD1, ARNT, PRKAG1, RFC5, RMDN3, KCTD15, RRN3, CEP85, ZNF219, DLGAP5, CHUK, TIGAR, TMEM119, CANT1, ANTXR1, STK11, MAPDA, AP5S1, TEDC2, MXD4, COMTD1, UAP1, SCAF11, MTSS2, KNOP1, PPP2R5D, PMS2, RRP1B, BCORL1, MAP2K5, HACL2, SIPA1, FOXJ1, MRPL34, ZFYVE26, BCAR3, EIF1, TYW2, PI4KB, MT-ATP6, METTL22, SF3B4, SHCBP1, THYN1, RO60, ITPKB, RAB10, ZC3H15, CDK12, A4GALT, CDCA7L, CLUH, MTX2, EXOSC2, RPP38, SQLE, MINDY1, MRPS10, ADCK2, GCLC, UQCRQ, MRPL38, MAU2, CCDC106, INTS10, RDH10, RPRD2, SLC25A44, ACOT7, UBE2R2, RBFOX2, RAB35, HABP4, GSE1, EFR3A, CCNG2, TXNDC9, NCAN, POGZ, SRF, MVD, TIMM44, MORC3, GPER1, USP20, PXDC1, MARCKSL1, GTF2E1, NCOA2, GAB1, ARHGAP31, ETV1, MOB3C, RUFY3, VPS72, FBF1, SMNDC1, ZBTB14, CPSF6, PARP2, MPHOSPH10, LUC7L, BRPF3, LYSMD1, MIPOL1, SECISBP2L, CRTC3, RGS2, PDCL, TRAFD1, ERI1, RAB5IF, XPO7, PEG10, UCK2, RPL36A, SMOX, FZR1, C2orf72, SDHA, ZNF280D, UAP1L1, ACAA2, PRPF4, ZDHHC8, ARHGAP23, RGS14, ALAD, KLF9, SP100, IRF1, CPSF2, TBC1D10B, RPP14, LACTB, EDNRA, PLEKHG4B, BET1, GLUL, RGS19, MRPS30, RPS5, NR2F2, SNX12, RAB18, ARMCX6, RGS16, NFXL1, ZNF3, MRTFB, PNMA1, SNRNP35, ACBD3, CHD1, THOC3, FAM20B, OXA1L, YEATS2, SMUG1, MCTS1, THAP4, PRPSAP1, RPA2, MCAT, MMADHC, CDC42EP1, ZNF426, DGAT2, RASSF1, THAP6, RAB15, ZNF638, NOL9, EFNB2, PSAT1, CBX4, SNUPN, ZNF512, MLLT6, TYSND1, ZNF703, GPR176, SLX9, RPL9, RELA, TAB1, SESN1, ASNSD1, BPGM, SGSH, RETREG3, VTI1A, KAT7, PCGF2, MTMR11, CCDC92, MED7, FRAT2, NAPG, ZSCAN21, CAD, TACC1, LIMK2, MTERF3, SPATS2, GRINA, KCNK2, ARCN1, TIMM29, CAMSAP1, SPHK2, MCM10, ZNHIT3, LMBR1, MBNL2, MRPL24, TMEM109, ACBD6, TAF4, GNA11, ZNF696, TRABD, RNASEH2C, INO80C, MUTYH, TAB3, DDIT3, GGA1, SNRNP40, RP9, NSD3, SMG5, AXIN1, PTPN23, USP33, RUFY1, ZCCHC3, ZNF260, AMH, HTRA2, SOX9, TARDBP, EPS15L1, POLL, NISCH, ZFYVE1, UQCC5, BLZF1, SEC23IP, MXI1, GATAD2A, MCFD2, SEPHS2, TAF7, MRPL39, MED12, C14orf119, ENDOG, SRSF7, DTX3L, RAC1, VPS39, SP2, C1orf216, FAM20C, SEC24C, NEXN, E2F3, BOLA1, ATXN7L3, LIX1, ANAPC2, CSTF1, PIP4K2A, SF3A2, CWC27, ENGASE, ARHGEF11, LARP7, TGS1, TRIP4, SLC30A5, CBX1, ZBTB45, EP300, PHF21A, PDZD8, NME6, TP53BP2, UBQLN1, SNAP29, DLGAP4, COG3, ATF4, SOX2, CDKAL1, SDF4, ZBED5, VIPAS39, FOXP4, KIF23, SLC41A2, CCSAP, RFWD3, NUTF2, EPM2AIP1, SIRAL1, TBC1D20, PELI2, TTC33, USF1, MTNAP1, RPL21, ZNF621, FBXL16, RBM3, NSRP1, TPR, RIC8A, OIP5, LSM14A, PYM1, IPPK, CSTF3, DNTTIP1, BLM, PDXP, ACOT8, VPS11, POMGNT2, MYLIP, UTP14C, NUDT4, CHMP4B, TRRAP, CEP295, MAPK1IP1L, CLN8, ENTR1, ZMYM4, HJURP, DAB2IP, ARHGAP11A, FOSL1, NFKBIB, TMPRSS15, FSAF1, PTPN18, NOA1, INPP5K, PPRC1, ABRACL, EID2, GRAMD1A, EHD3, POLM, KCTD21, KCNG1, SAFB, GNPNAT1, IRF2BP2, DCAF5, TPGS1, IFIT5, SNRPD2, MED1, LIN7A, RANBP1, ZNF76, PKN3, DIXDC1, ZNF189, FURIN, FAM91A1, CENPL, RBM27, ASTN2, UBASH3B, CCDC57, NEK2, ATG3, SERTAD3, TMEM81, NUF2, CNOT12, SURF2, ARL4C, SESN2, ARHGEF7, SERTAD2, ACTL6A, GADD45B, RFXANK, GFPT2, FHL3, RNF214, EIF2B3, TMEM234, TPRA1, STK33, SLC25A29, MTMR12, LZIC, LASP1, VMA12, MPZL1, LAMC3, C7orf25, TRIM56, EBF4, ERVK3-1, ING5, FKBP1A
Column: 41467_2024_48214_MOESM6_ESM.xlsx-Annotation-Unnamed_1

Paper: PMC11139976 (part 1 of 2)
